Paper: PMC4773505 (part 1 of 2)
Source: Rummagene, which extracts columns of genes from supplementary tables. Genes are given as human symbols even where the study used another organism, and not in the table's order.

Column: ncomms10798-s2.xlsx-1_Basal_FC2_FDR_0_05-Unnamed_0
Caption: Supplementary Data 1Genes upregulated by ≥2 fold and FDR<0.05 in human benign prostatic basal epithelial cells compared to the corresponding luminal cells in the RNA-Seq analysis
Genes (767): GJA1, CAPNS2, COL8A2, PLCH2, FHL1, AJUBA, CAVIN2, NT5M, LHFPL6, PINX1, ALDH1B1, CLN6, RETREG1, PES1, TRO, DCBLD2, TIAM1, ST3GAL6, PCOLCE2, AEBP1, IPO4, UCK2, MMP1, ANAPC1, CNTNAP3, COL7A1, RASL12, SOX15, DPH2, BCO2, AKAP19, POLR1G, NT5DC2, DKC1, DKK1, PHLDB1, ETS1, SLC7A5, ATAD3A, CYP2E1, CDH11, IL12A, GLT8D2, TUBB6, KCNJ2, SNAI2, PSG5, CSPG4, WDR4, AXL, SLC20A2, FARSB, CNTNAP3B, RRP1B, IGFBP2, RUVBL1, AMOTL1, ISYNA1, TRAP1, POLD2, BNC2, ADA, SYNE1, TMEM120B, PDZRN4, PAK1IP1, NTNG1, PDCD2L, CCDC86, PA2G4, MRPL4, PEMT, SPARCL1, GLS2, TMEM52B, MACROD2, NOTCH1, WDR75, EREG, COL4A2, SLC9B2, FOXE1, ECE2, KRT6A, NPBWR1, UBASH3B, EPOP, PTDSS1, NOS1, FOSL1, DUSP9, FST, MYL9, C1QBP, TFAP4, PRDM5, ITGA1, CDCA7L, HSF2BP, C6orf141, CISH, GRM4, IGFBP4, CSTA, LPCAT2, FAM169A, PPAN-P2RY11, TNFRSF25, NLE1, RASGRF2, TIMP3, ARHGAP22, IL1RAP, EEF2KMT, NOC2L, SLIT3, LGR5, TTC27, TUB, MRTO4, SVEP1, MAT1A, MXRA5, PFAS, PID1, TMEM158, CFAP57, FMNL2, MTAP, ITGA6, COL5A3, LRRC8C, NAALADL1, RPF2, SSTR2, PAQR7, C1orf74, ABCF2, PPAT, NCLN, MGAM, ARHGAP45, ST6GALNAC2, LAMB1, POLR1E, ZDHHC8, ZNRF3, CDH13, PDCD1LG2, KCNG1, MTHFD1L, RNF128, TMEM237, STK32C, C8orf33, GJB6, BNC1, FAT4, SLC43A3, S100A2, DSC3, SLC27A5, TMEM171, EXOSC5, KIAA1549L, PPM1F, DUS3L, COL4A5, ANKRD13B, LRP4, SPARC, ATF7IP2, NCALD, PAMR1, MAP7D3, PPARGC1B, MRC2, IL36R, TMEM201, FBXO17, IKBIP, CLDN11, CDK4, KATNB1, RCL1, MYBBP1A, HSPD1, MMP2, FUT1, PPP2R2B, SCARF2, LARGE2, NPM1, NXN, CLIP2, FSCN1, ARK2C, ISM2, TNC, GALNT14, NOP16, INKA1, TLL1, FRMD6, TRPC6, CLDN1, PAICS, PLD6, WNT7A, ITGA3, ADAM23, PKP1, SEH1L, THSD1, COL23A1, LYLDT1, COL12A1, PSMG1, ABCB1, CCL27, PAK6, DZIP1, RGS20, DKK3, MCAM, MYC, WIF1, CLMP, HAS2, FJX1, PCSK5, PALM2AKAP2, ITGA9, CLCA2, HPDL, WDR43, NOLC1, PTPRZ1, F12, DAPL1, TTLL12, RBMS3, LAD1, WNT4, TMPRSS11E, LRFN4, MFNG, NTF3, TP63, JAG2, MAPKAPK3, NTF4, LAYN, GJB5, DMKN, EVA1A, LDHB, DHX37, ADGRL3, PROCR, PRKAB2, FOXI1, IFNE, GPRC5B, ZNF488, CTU2, CDH2, GAREM2, PNMA3, TOP1MT, PPP1R14C, PLS3, PLEKHG5, PSAT1, CCDC78, HMX2, ADAMTSL5, RAB38, FXYD1, RHBDF2, ARL4D, IL1A, PRR5L, PRR18, VCAN, RRP15, CCDC85B, PHLDB2, CDCA7, TGFB1, PLXNA1, KCNMA1, SH3GL3, SMYD2, RILPL1, CARD10, FAM110C, MARVELD1, ANXA8L1, MYO19, EPB41L3, KRT14, FAM78B, PKP2, KRT17, PWWP3B, LRPPRC, VWCE, EFEMP2, IGFBP7, HOMER3, IL18, OAF, CBARP, NDC1, CFAP300, BLMH, BCL11B, COL3A1, FGFBP1, TRIM7, KISS1, KBTBD6, DRAP1, POLR1A, NOL6, NHLH2, WNT10A, CDHR1, ARL4A, PDGFB, MPV17L, CYP27B1, SLC19A1, LTV1, PCDH7, PDZD2, STARD9, EPB41L2, SNCA, IL7R, NEURL1, ICAM2, CKMT1A, LTBP2, GEMIN5, ATP6V0D2, KCNC4, NUDCD1, TLCD3A, HCAR2, CNN1, FLRT2, CHCHD6, SH2D5, EDNRA, DSCAML1, IL36G, KRT34, NAV3, FBL, TLL2, NKD2, CCDC8, C12orf75, HTRA1, STARD5, MOXD1, CDH8, RPGRIP1L, PPIF, TCOF1, SERPINF1, CALML3, CCN1, GLIPR1, PRELID3A, PARD6G, CCDC88A, PUS1, KLRG2, CAV2, TCF4, KCTD8, PRKAR1B, DLK2, ADAT2, MCM6, PALD1, THSD7B, SOX12, ZNF853, CAMKK1, TMEM40, IPO5, LOXL1, NKX1-2, LTBP4, LOXL3, GPC1, MMP10, EDIL3, EIF5A2, FXN, IMPDH1, TOMM40, FBLN1, TSR1, UCHL1, RABEPK, APOE, PSG1, KLC3, NOC3L, ARL4C, SLC25A15, HEATR1, P3H4, RRP12, FSTL3, PTPRQ, DLL1, OVCH2, UTP20, TAF4B, COL4A6, ROBO2, DDX21, CEL, SFN, DST, PWP2, SHH, POSTN, PHYHIP, HCAR3, SCFD2, PDSS1, PRICKLE1, DUSP7, KIF23, ITGB4, GPX7, TIMM8A, CEP83, BMP1, BDKRB1, WDR35, WDR3, NRCAM, CERCAM, DPY19L2, NDRG4, LMNB2, ACOT7, BICD2, TANGO6, VSNL1, SERPINE1, PUS7, CYGB, MMP9, SLC16A1, PLTP, CPS1, KLHL29, THBS2, DGKG, NT5DC3, PFKM, GLS, HRAS, GCSH, NID1, RIN1, RP1L1, FXYD2, OLFML2A, ANKUB1, GIMAP8, NUCLEOLIN, ISM1, ZP3, SCN5A, NGFR, OSBPL3, KIRREL1, TG, ADAMTS8, LGALS1, NOM1, ADGRG1, CAD, PTPRO, WDR12, GTF2F2, TWIST2, NUAK1, TMEM204, HSPA4L, CCDC3, G0S2, AREG, CDHR3, NCR3LG1, SMARCD3, SLC38A4, MCOLN3, SLC1A5, NKPD1, TRHDE, HEG1, IFFO2, TPM2, PRDM11, SYT2, AP3B2, FABP5, RNASE7, SRM, NSMF, MAPKBP1, TMEM231, SUGCT, GPC3, ASIC2, HSPG2, KCNQ5, EFNB1, SLC39A14, CXCL14, IRF6, IL33, NDE1, WASF3, GPR27, RFLNB, ZC3HAV1L, TNFSF4, UBE3D, TRIP13, SOBP, CTPS1, KCNAB2, NCS1, HS6ST2, RBM19, KCNH3, MSRB3, ATAD3B, FGFR4, CAV1, DLC1, TTC7B, TNS4, S1PR5, CYYR1, SOWAHC, LAMA1, OBSCN, TGFBR2, GJC2, CCND2, HGFAC, KREMEN2, AFAP1L2, MDN1, SFRP1, NEDD1, ADCY3, SLC27A4, NIPAL4, FZD10, MICAL2, CTSV, RRP9, PPAN, SLC7A3, SLC1A3, FAT3, EXOSC2, ADISSP, P2RY11, JAM3, PRR22, PAK5, NOTCH4, MMP3, KAT2A, FAM216A, EDN1, MRPL12, SERPINB2, CALD1, LTB4R, NSG1, GADD45A, MTHFD1, SOAT2, ITPRIPL1, LTB4R2, SH3RF3, B4GALNT2, PLP2, PCYT1B, SERPINB12, PYGO1, ARL10, SLC16A2, SERPINB5, ZBED2, RBBP8, NPM3, STAR, RASL10B, TRMT1, PEG10, WDR49, PDCD11, COL4A1, KCNJ15, IL13RA2, KRT5, BEGAIN, TRNP1, EBNA1BP2, COL17A1, BLID, NME1, CDCA4, NAT10, P2RY2, TENM2, CCBE1, CSMD2, MSN, CATSPERT, IL27RA, GRIN2A, CD200, LAMA2, SCML2, NPW, SPRY2, AMPD2, RANBP1, XG, PRMT1, SLC25A43, SSH1, PUM3, BMP7, ZNF219, INSYN1, SH3TC1, EPGN, CLVS2, CNR1, NRG1, FAM53B, GNAL, SNRPF, LYAR, HMGA2, CILP2, DOK7, SLC47A1, THBD, GSDME, BOP1, ZFPM2, EXT1, UBE2QL1, RASIP1, EFEMP1, ECM1, PDPN, DDX51, TCF7L1, NHP2, VWF, PNPT1, RYR1, ANKRD16, PTPRE, SLC38A5, ASCL2, CHRNA5, DEPDC7, NAP1L1, SH3RF2, SOX7, CORO1C, LMNTD1, INHBA, MEST, KCTD15, ARHGAP25, BMPER, KCNJ5, OLR1, DSG3, KIF13A, FXYD6, SERPINB13, LGR6, PREX2, POLR3G, UPP1, FZD1, CNN2, TGFB1I1, PEG3, SETBP1, FYN, TAGLN, SV2A, PRNP, ADAMTS1, CLMB, PTTG1, WTIP, PLCXD2, CDH4, KIF17, CMSS1, SLC29A1, CDK6, USP31, NLGN4Y, PLEK2, ZC3H8, CIBAR1, B4GALNT4, BCL11A, MCM2, CPA4, FLNA, SACK1B, CLDN16, GHR, CPEB1, EDAR, ERG, PAQR5, SPAG17, DDX10, DSE, WDR5, SLC7A6, WNT3A, TTYH2, ACKR3, SLC2A9, SMYD5, METTL8, GNAI1, WDR36, SPINK6, SLC26A7, VARS1, IGFBP6, E2F7, ALKAL2, NOP14, DHODH, RADX

Column: ncomms10798-s2.xlsx-2_Luminal_FC2_FDR_0_05-Unnamed_0
Caption: Supplementary Data 1Genes upregulated by ≥2 fold and FDR<0.05 in human benign prostatic basal epithelial cells compared to the corresponding luminal cells in the RNA-Seq analysis
Genes (890): PLCH1, GLMP, KALRN, PDZRN3, CRACDL, SLC23A1, SHROOM3, ATP6V0E2, COL24A1, ANO7, LTB, SERPING1, LMO7, ZNF467, ABCC6, TNFSF14, RBP4, FRAT1, CD74, ARFGAP3, SLC25A45, HNF4G, SLC15A1, GRM7, F2RL1, PDE10A, LUZP2, SAA1, SIAE, C11orf96, C2CD4C, OLFM1, ACE, CHL1, AGR2, VAMP8, MICAL1, PARP9, RNF144A, CPZ, ARHGEF3, CEP15, CCDC159, IDO1, HLA-DOA, ACSM1, P2RX4, SNX22, GCHFR, ITIH6, KANK2, CALHM2, GP2, BMF, TST, FNIP2, COL28A1, ABCC8, CYB561D2, PAPLN, SI, PODXL, TLR6, ASS1, SMPD1, PALM3, KYNU, TMPRSS13, LCN2, KRT81, POTEM, ALPK1, MSMB, RAB27B, BKGD, MYZAP, AGT, SECISBP2L, PLPP6, TSPAN6, BMP3, TGFB3, SLC67A1, GUCY1A1, LTF, PTPRD, SHISA6, NECAB1, LXN, POTEE, IGSF21, ANKFN1, PLS1, DOCK4, AR, SLC28A3, FFAR4, SV2C, PCDHB2, STIL, PRR4, POLD4, PLAAT3, TNFRSF10C, SLC2A10, MAN1A1, PNKD, RASGEF1A, GREB1L, UBXN10, GLB1L3, SCUBE3, ELFN2, RHOF, WNK4, ADAMTS10, CIMAP1B, PTPRN2, GPRIN1, NEFH, SORBS2, KLK3, TJP3, SIDT1, TOX3, CGREF1, CABP4, ERBB3, SIGIRR, NUCB2, TRIM2, FAM3B, SLC1A1, LGALS3, FAAH2, THSD7A, REEP6, OR51E2, CREB3L1, RAB37, KLHDC7A, RPS27L, UBD, PLEKHA6, RASEF, CDC14A, SARAF, PIP, CHRM1, ACBD5, RAB11FIP4, TC2N, MAPK8IP2, RIMS1, PPP2R2C, ATP1B1, KRTAP3-2, ZNF610, SCCPDH, CTNND2, PPM1H, MAPK3, TLCD5, MB, TMEM125, SCUBE2, GALC, ZNF217, CCPG1, CATSPERB, ARFGEF3, GBP3, NEU1, PRLR, ITM2C, DNALI1, VASN, BACE2, HEATR5A, TLCD4, RBM47, STEAP4, REN, IYD, ST8SIA1, CRISPLD2, DNAJC22, SLC25A16, TRIM36, ARHGEF26, NXPE4, APAF1, PLAAT4, VSIG2, DNAJC28, ASAP3, TRIQK, HOXB2, HINT3, CCL22, SAA2-SAA4, DNAH7, TMPRSS2, EMB, SLC4A4, SLC40A1, C1orf210, VWA5A, ZNF552, ENPP5, RNF186, POTEG, TFPI, MEGF10, LIMCH1, LRTOMT, FHDC1, MESP1, CHRNA2, ERICH5, PDE8B, GDA, PIGR, IL17RB, LPIN2, BMP6, COL9A1, ANKRD1, ANKRD44, FAM161B, FAM222A, BSPRY, PTCHD4, BAMBI, PLA2G7, PEBP4, ALDH6A1, RIPK2, B3GALT4, LYN, CFAP90, PCDHB3, FARP1, PLSCR1, EPHX2, EPHA10, KCNE3, HGD, CACFD1, TMEM156, LRRC4, JAKMIP1, ALPP, GGT1, AVPR2, ZSCAN2, HS3ST2, DNAH8, CFAP69, SCGN, IL17RC, C2, SCN8A, DTNA, CHI3L2, C2orf72, ZYG11A, ASRGL1, CASP10, SPINK1, CD177, NEK6, ZBTB38, PLA2G2A, DDIAS, PPP3CA, NAT1, SQOR, AFF3, TMEM63A, FRMD4A, TMEM120A, STK38, KCNH6, WIPI1, SORT1, WDR86, SMPD3, KLK2, CCDC136, ERC2, CBR3, FOLH1, VSTM5, TEAD2, PDE5A, CMYA5, TMEM135, ABCC11, CPB1, TDRKH, ACADL, DOK1, NPTX2, GFPT2, SNAP91, RASGEF1B, ANG, RAB17, HMGCS2, CPNE4, RNF24, CLEC7A, RET, PYCARD, TP53I3, RTP4, SYBU, ARHGEF38, GSN, FIBCD1, ADAMTSL1, TNFRSF11B, IL36RN, DHCR24, TMEM92, NR3C2, LRG1, ELOVL2, BBC3, ARRB1, ETV6, SERINC2, NPY, ASAH1, MS4A14, FOCAD, TRPM4, IL1R1, RDH10, CYP1A1, PKIB, OPRK1, S100A4, SHTN1, FGL1, KLK1, ARSD, CTSS, TMEM37, ILDR1, B3GNT3, PBLD, SLC25A18, UNC80, GNG4, SLC46A3, ATP2A3, GABRG3, TTC39A, IFI35, ENOX1, PRR15L, SLC5A1, RNF224, NCCRP1, CHN2, COL22A1, VTCN1, TMEM45B, TRIB2, GCNT2, TSPAN12, KRTAP13-2, RARRES1, PLA1A, ENPP4, PXDN, DNAH5, GCSAML, APPL2, KRT20, CPEB3, UNC5D, PLEKHG7, SDSL, HNMT, SMAD6, GPR37L1, CYSRT1, RAMP1, CYBC1, TRIM62, MFSD6L, PGC, OAZ3, BTN3A2, SNTB1, MGST1, SCGB2A1, SLC26A5, SRD5A3, PAPSS2, HS6ST3, SLC35F3, CLDN3, SLC37A1, PLSCR4, PKNOX2, COL9A2, APBA2, HOXB3, FAM47E, CRIP2, ARHGAP28, MGAT4A, IL13RA1, POTEF, PCDHGA7, TESC, RNFT1, GSTA4, ACOXL, TSPAN15, IRF7, VSTM2L, CYP39A1, SMCO4, PLEKHS1, POPDC2, EEIG1, PYDC1, DOCK11, HLA-DPA1, ADGRV1, CRAT, TBC1D8B, IHH, CST1, RIMS2, SH3BGRL2, MEIS3, OLFML3, SLFN5, TLR1, ADH1C, WNT5A, SLC45A3, BEND4, ADRA2A, KIF5C, TSHZ2, ATP8B4, CRACR2B, GPR158, GK, DRC10, MMP7, WSCD1, LDLRAD4, TENM1, SYT16, GPR37, GALNT7, TMEM44, KCNN2, HLA-DRA, CLDN8, NPNT, SHC2, GPER1, PRSS22, ADD3, CSGALNACT1, NCOA7, SCARA5, CCL28, HTR1D, TRIM68, SLC38A11, SYTL5, CITED1, SMIM14, NOSTRIN, KCNU1, KRT80, ATOH8, NRG3, SPOCK1, GOLM2, OSCP1, BCL2A1, NEURL3, CSF2RB, GDPD5, TMEM59, GALNT4, HIVEP3, SRCIN1, SYT7, RALGAPA2, CPE, ARHGEF37, SLC30A2, TMEM86A, SYT9, YPEL2, RNF213, C9orf152, PDE4B, C1orf115, UPK1A, SELENBP1, NBEA, LSAMP, TNFSF10, DCLK1, TRANK1, RCAN1, ENTPD8, SLIT1, SLITRK5, REPS2, FRMD3, GSTA1, FRMPD2, MCTP1, ADCY2, CYP27A1, NPR3, GRIN1, ZNF615, PRRT3, ST6GAL1, PLIN1, PGCKA1, DHRS7, OTULINL, MS4A7, BDH2, OTUB2, RDH11, ATP8A1, FOXA3, SLC52A3, PROX1, H2AJ, BCO1, TMEM26, HLA-DMB, SERPINA11, PRXL2A, CILK1, DCLK2, PLA2G5, RIPK3, SDC3, CXXC4, BBOF1, CLDN4, FANK1, SHROOM1, CALCA, ACVR1, SLC22A3, OR2W3, BMPR1B, MYEF2, IL17REL, UNC13A, PDK4, BAALC, TARP, FNBP1L, C16orf89, SLC35F1, TBXAS1, IDH2, ANKRD36B, CACNA1H, TFF1, ATP2C2, UGT2B15, CP, CFB, MAP3K13, PTN, FBP1, FYB2, BCL2L15, DPP4, CDK19, SORBS1, SLC6A14, FAM114A1, GABARAP, HSD17B11, PDE11A, ABCA4, TPD52, SPDEF, KIF1A, C4BPA, SLC29A3, RSPH1, PRR15, HID1, BPIFB2, FMO5, LRRC31, CCDC83, EGF, RNASE4, ZBP1, AMOT, MYO5C, ARHGAP6, CD180, CIITA, SOWAHA, NHERF2, BANK1, RAP1GAP, TMEM8B, SERPINF2, KDELR3, CLGN, PGM2, MLLT3, CX3CL1, TSPAN13, ITGAM, TAFA5, CNTN3, NXPE2, SEZ6L2, TNFSF15, PLA2G2F, CCDC73, NAALADL2, DNAJC12, KIF13B, EPSTI1, PAH, CST6, KCNJ11, RGS11, H6PD, DNASE2B, PLEKHB1, INHBB, TMEM150C, RP2, ITIH2, BHLHA15, B3GAT1, GMPR, GLYATL1, FUT2, TRPV6, TBC1D9, ESRRG, KLK4, DCDC2, ZNF69, VNN1, SOD2, ARHGAP26, CAB39L, SLC9A9, PCDHGA5, TP53INP1, ICA1, GJB1, IFT70A, TMC1, KMO, FFAR2, CD38, CSF3R, PTGES, ABHD3, TBC1D1, MUC2, LGALS9, ACADSB, GATA2, ST6GALNAC1, ATOSA, PPP1R9A, GKN2, MOGAT2, SLC9A2, NAAA, MLPH, PARD3B, GOLPH3L, SYTL4, FGL2, ABAT, NEO1, TSPAN8, TRIM22, TMSB15A, FMOD, ATP13A4, EBI3, MZB1, DOCK10, ENTPD5, RAB19, EHHADH, USP54, SLC18A2, COLEC10, ADGRF1, SLPI, TRAFD1, GJC3, TRIM58, GBP2, CLIC5, UTRN, SHC4, TMC5, RWDD2A, C1RL, TP53INP2, DLGAP1, TMPRSS3, FN1, ARHGAP44, ZSCAN16, RAB3B, TNFRSF19, CCK, TXNDC16, MCF2L, RAB6B, WFDC12, EPHA5, ATP10A, AZGP1, CYP24A1, DPYS, CARHSP1, SERHL2, DLL4, SLC51A, PLA2G4D, OPHN1, TMEM165, SOX4, TSPAN1, GMDS, PARM1, KCNQ1, ELAPOR1, BRINP3, LRMDA, LHFPL2, LURAP1L, COXFA4L3, NCMAP, COLEC12, ANPEP, GLIPR2, CD36, POTEH, HSH2D, STBD1, CCDC160, NSF, DAPK2, SNED1, CCDC13, CREB3L4, PPP1R1B, TMEM140, SLC44A4, TTLL7, CLUL1, VNN2, SELENOP, SSBP3, STEAP2, RLN2, PTP4A3, MTHFR, NTNG2, SELENOM, TK1, LMAN1L, CEMIP, GREB1, PDLIM3, SECTM1, PDZK1IP1, GNA14, TBX2, VWA1, PIP5K1B, NCOA2, RGS6, CEACAM3, DEPTOR, HLA-DMA, PTTG1IP, SNRPN, SLC43A2, BCL6, DLG3, TCIM, LNX1, PLA2G10, CAPS, TPM1, LRRC26, PEX11A, GALNT15, NOX1, ACP3, ADRB1, SLC6A7, RORC, AKR1C3, CWH43, CCDC125, ZG16B, SBK1, SACK1E, TRIM63, CPM, CPLX3, BTN3A3, TACC1, MANSC1, GUCY1B1, GNE, HLA-DPB1, RASD2, KIF12, GOLM1, NFIL3, TRPM8, ZNF396, AGFG2, IDH1, MYB, TMEM98, RTN1, EPS8, CCDC89, STS, RHOU, EEF1A2, SLC15A2, C5, KAZALD1, MBOAT1, TGM2, SYTL2, LCP1, SLC2A12, SAMD9L, PGM2L1, SLC12A2, TOM1, SPOCK2, TMEFF2, SPATA13, FAR2, RGL1, ERN2, KCNK5, FGF13, COL25A1, B3GNT7, SDCBP, AUH, YPEL1, CDYL2, DBNDD1, RNF150, SMAD9, CNTNAP2, PGBD5, LTBP1, PRSS3, SUSD2

Column: ncomms10798-s2.xlsx-3_Basal_FC2_P_0_05-Unnamed_0
Caption: Supplementary Data 1Genes upregulated by ≥2 fold and FDR<0.05 in human benign prostatic basal epithelial cells compared to the corresponding luminal cells in the RNA-Seq analysis
Genes (1237): SPARCL1, FSTL3, PPIH, PPAN, RABEPK, IRF6, PAQR5, VCAN, TNS4, EPGN, ADGRL3, ARL4D, DHODH, GJB4, GPC5, COLGALT1, PIK3C2G, TMEM201, ITGA1, CYP2W1, SYT8, SCHIP1, TMEM171, SCML2, FAM43B, B4GALT2, CC2D2A, SH3RF2, DDX51, RNF128, BNC2, CDHR3, KRT17, RPF2, HSPA12A, VSTM4, SERPINE1, MTHFD1, GRIK5, PNPT1, SNX32, TLDC2, RETREG1, ADAM23, TMEM158, ZNF157, TMC7, PID1, CDCA7L, NOTCH1, INSRR, CLDN11, PLD6, SEMA6D, GJA4, MMP2, CHCHD10, PDCD11, ADCY3, P2RY11, LTB4R, COA7, CAMK4, TSEN2, ZNF280C, BLID, SPINK6, RILPL1, SLC1A3, POP1, MYC, EIF5AL1, SLC27A4, RAPGEF4, LTV1, SAMD4A, TMSB15B, GSTP1, FHL1, PALM2AKAP2, SEMA3D, SERPINB13, GAL3ST4, COL12A1, CXCR2, PHB1, FZD1, HACD1, GPR132, NUFIP1, FGFBP1, GLS2, KRT6A, RRP15, ANKRD33B, DAPL1, MMP1, TNFSF4, HEG1, STAR, MRPS25, NOP2, IL1B, TENM2, EMC1, FRMD6, GJC2, PDSS1, TMEM95, CFAP57, CCDC3, SLC52A1, JAG2, ITGA4, LGR5, LBH, TMEM107, MAP7D3, SOAT2, VWF, SLC25A15, INHBE, NUCLEOLIN, IL1R2, LHFPL6, SLC19A1, KCNH3, DUSP9, TCF4, SLC1A5, MMP10, MMP3, ANKRD13B, SLC37A2, F2R, GPC1, NSMF, RAET1E, SLC6A11, MYL9, BYSL, RBM19, COL8A1, KLHL29, GPC3, FCHSD2, C1QTNF12, SOWAHC, LPCAT2, DOCK2, SVEP1, ST6GALNAC2, SNRPF, IL27RA, CDH11, GALNT14, XPO5, CCDC78, NOP14, ADGRF4, NKX1-2, ZPLD1, SLC2A9, PGAM5, WNT3A, IMP4, CMSS1, INKA1, ACKR3, TCOF1, SUGCT, CNR1, SFRP1, POLR1G, CGB7, CAV2, LGR6, TMEM204, CDIN1, TMEM237, FXYD6, JAM3, FKBP10, ZNRD2, CCND2, MTHFD1L, CDH8, SERPINB5, POLR1A, CLCN2, ABCA8, SERPINB12, MYH15, SYNDIG1, FOSL1, RAD51AP2, EPOP, NCLN, MXRA5, GJB5, MPP3, UBE3D, HGFAC, ADAT2, KISS1, ELFN1, HMX2, LAMA3, CAMKK1, FBL, LDHB, COL4A5, KIRREL1, MICALL1, NDC1, IKBIP, CDHR1, CXCL14, TMEM255B, PSMG1, TTYH2, RAN, TMEM213, AXL, HMGA2, FOXI1, PLXDC1, SLC38A1, WDR43, UHRF1, HDDC2, SOX15, ADAMTSL3, TLL2, SDC1, CDK6, BCHE, CYP2E1, PSAT1, ALKBH2, KLC3, HHIPL1, RHOJ, UCHL1, EVA1A, FXYD1, LYRM4, SFXN4, LTB4R2, GRPEL1, OLFML2A, CTPS1, FHOD3, PRELID2, SLC25A19, ARHGAP23, GPR135, COL17A1, COL4A1, CDH4, EFEMP1, TMEM52B, ECM1, KCTD15, FAM216A, TG, NOLC1, ATAD3B, MYO19, TUBB6, ANGPT1, AIRIM, EPB41L2, PTGER3, ATP6V0D2, LMNTD1, CHRNB2, RGS20, GLT8D2, PRELID3A, MOXD1, THSD7B, PLTP, METTL8, ANKUB1, MDN1, WDR3, GLIPR1, PHYHIPL, ZNF488, GPAT2, STK32B, NOC3L, CALML4, SNAI2, PPP2R2B, ARHGEF40, NDUFAF2, SHANK3, CAD, CAVIN1, CHCHD6, SLC27A5, SCARF2, ZNF485, RCSD1, PSG5, FGFR4, FGF1, HTRA3, TOP1MT, WNT4, COL23A1, TMPRSS11E, PEG3, C1orf74, BRIX1, S100A2, CEP83, ENKUR, EIF5A2, CCDC86, LOXL1, FXYD5, IGSF9, LAD1, DIPK1B, EDNRA, GRM4, ADAMTS6, PRDM11, LYLDT1, RPS6KA4, CCBE1, GAS1, LZTS1, FJX1, NCR3LG1, DDX10, ITGB4, CELF5, TRHDE, BZW2, KAZN, MCAM, BDKRB1, CFAP300, PRICKLE1, PTPRE, IL7R, RIPPLY2, TMEM52, ZNF551, SCN5A, COL21A1, RASGRF1, ODC1, PDCD1LG2, NUDCD1, RYR1, IL1A, SMYD2, HAS2, UTP25, IL24, MRPL3, BEND3, DKK2, RPGRIP1L, NRG2, DACT1, NXN, ADAMTS1, HTRA1, CAV1, APOC1, CD70, RNF17, FOXE1, RNF217, EGFR, ADGRD2, EXOSC2, ESF1, RUVBL1, CALML3, EDIL3, BCL11B, ATP6V0A4, PAQR7, PEMT, CATSPERT, IFNK, GTPBP3, TGFBR2, PTTG1, DOK7, MARVELD1, IFFO2, WNT16, EDN1, RRP12, AKAP19, ELN, NT5DC2, GPNMB, ETV5, L3HYPDH, CCDC85B, BEGAIN, CAPNS2, CTU2, SLC47A1, GNAL, ATP2B4, ALKAL2, TMPRSS11F, CLDN16, ZFP69B, DCUN1D5, NME1, INHBA, KRT34, C6orf141, ECSCR, ASPNAT, LOXL3, PLCXD2, ZNF853, CYP3A7, DKK4, ADGRG1, FBLN1, DLL1, ADAD2, ZDHHC8, UCK2, XYLB, SERPINF1, NFASC, THOC6, DSCAML1, LEF1, SLC19A3, NGFR, ACTN1, PWP1, MMP13, NRCAM, GLI3, ADAMTS8, NECTIN1, PPIF, SETBP1, SV2A, KCNC4, NTRK3, HTR1B, PFAS, ERVMER34-1, PEG10, GPR68, ASCL2, NRG1, GCNT4, IL11, FSCN1, WDR74, SLC38A4, PSD, ANKRD2, PRMT3, PAK6, LRRC8C, SLC16A10, PHLDB2, LRFN4, GRK5, ZP3, KCNG1, CTSV, CALD1, WDR12, NHLH2, IL12A, SH2D5, SLC35F2, GAL, WDR35, CDHR2, PDPN, NIFK, GPR156, DPH2, CIMAP1C, ABCB1, GTF2F2, DKK1, GRIN2A, SPMIP8, FAM169A, UNC13D, GJB3, FAM78B, SLC16A1, TRIP13, CNTNAP3B, BOLA3, WNT10A, NAV3, IL33, PA2G4, MTMR7, TRIM7, NTF3, PNO1, TRPC6, EIF5A, HEATR1, BOP1, CDK4, ZNRF3, STARD5, E2F7, SMARCD3, TIMP3, PALD1, MTSS1, ZNF239, TWIST2, CCL27, ANAPC1, CIDEB, NOC2L, AARSD1, GAS6, BMP1, SLC38A5, XG, HS6ST2, TRNP1, DDX21, SLC20A2, PCOLCE2, KIF26A, TMEM64, LRAT, ELMOD1, CCDC88A, FUT1, FGFR3, DEF6, ALDH1B1, SH3GL3, FLNA, GNG2, BCO2, DCTPP1, NOP56, NOP58, NMT2, TAGLN3, VARS1, GEMIN5, CBARP, FEZ1, SH3BP1, CPS1, SEH1L, CNN2, DGKI, RBMS3, TFPI2, IL17D, KCNMA1, NAP1L3, NUAK1, BTG4, C12orf75, PELP1, FTCDNL1, ISM2, TTLL12, RFESD, LAMA2, NLE1, PTDSS1, SH3RF3, ABCG2, PAMR1, LEPR, COL4A4, NPM1, DSC3, DSG3, IL18, IL12RB2, KBTBD6, TSPAN7, ZNF367, HCAR3, CHST3, LRPPRC, CNRIP1, PLP2, TRO, SFRP4, THSD1, IL13RA2, PREX2, ISYNA1, RIN1, NCS1, NME1-NME2, MAPK12, FGD5, PEX5, TLCD3A, LRP4, SNCA, CSMD2, MASP2, P3H2, ABCE1, RRP1B, KCNJ5, PLEKHG5, PXN, TRMT1, LAMC3, HNRNPAB, BICD2, SYT2, IKZF3, UBE2G2, FAT3, BNC1, FABP5, COL14A1, CD1D, CDH2, CORO2B, BDNF, DMKN, WDR36, GPATCH4, DRAP1, P2RY2, ADISSP, SLC16A7, MEIS1, PRR5, EXOSC5, SPRR1B, TIAM1, TNFRSF25, RCL1, HSPG2, MXRA7, CDH13, PKP1, PPARGC1B, PDCD2L, CISH, ST3GAL6, NAP1L1, ARHGAP45, RBM20, RAD54L, NUDT10, MRTO4, NT5M, ANKS6, DACT2, GCK, GAREM2, FYN, LAYN, PSG1, AGPAT5, TMEM231, COL19A1, IGFBP7, MANEAL, ASIC2, DUSP7, PPM1J, ADA, IGFBP4, GPRC5B, ATAD3A, ABCF2, PTPRQ, AHCY, CCDC8, NACAD, TSR1, CALHM6, AQP9, P3H4, CLCNKB, SMYD5, BCL11A, FAM110C, FAT4, SSTR2, DSE, GNB4, YRDC, AREG, NOTCH4, WIF1, UBASH3B, NIPAL4, CACNA1B, DLK2, IPO4, NME2, VWCE, B4GALT6, PLEK2, GJB6, PYGO1, CELSR2, GPX7, TP63, TFR2, PHLDB1, DDX25, KCNAB2, TFAP4, CERK, VSNL1, CKMT1A, POLR1B, ANKRD16, CD22, EFNB1, NTNG1, NOP16, SHH, EBPL, ARHGAP25, CLN6, ARK2C, UNC13C, ZBED2, CCN1, NLN, CYS1, GIMAP8, HLF, MRPL12, SFN, TLL1, AJUBA, MRC2, DEPDC7, FOXI2, CNN1, TAF4B, PSPH, NPBWR1, NPM3, RELT, CLXN, PPP4R4, NHP2, BRSK1, DUS3L, ADK, TIMM50, CYP2C8, SLC7A6, PIWIL1, SPARC, WDR77, EDAR, NEURL1, PCYT1B, ANXA8L1, POLR1C, RASGRF2, ARHGAP22, MARS2, FAM81A, TMEM177, ERG, PARD6G, SLC9B2, COL3A1, TNNT2, ANKRD18B, EEF2KMT, MRM1, FBXO17, PPAN-P2RY11, ICAM2, ABCC2, HAPLN4, STK26, KRI1, POLR3G, MICAL2, PLS3, PWP2, PAK1IP1, THNSL1, WNT7A, MMP28, KCNQ5, ANKLE1, CKMT1B, DKK3, RHBDF2, CLYBL, EPHB1, DZIP1, SELPLG, TRPM1, IMPDH1, SCN2B, NAT10, SOBP, PPP1R14C, RIMS4, SLC29A1, KCNJ2, GINS2, TOMM22, AMOTL1, WDR46, CAVIN2, PRMT1, DPY19L2, GYS2, CHST9, RPUSD2, KIAA1549L, RFLNB, TYW3, MATN2, COL5A3, CHST7, HPRT1, SERPINB2, ZNF219, FLRT2, PAK5, TRIM9, TGFB1I1, SHANK1, NDUFAF8, TTC7B, NDUFAF4, MGAM, UTP20, LARGE2, S1PR5, MSRB3, ZNF696, PFN1, SIGMAR1, MAPKAPK3, CPEB1, IPO5, LAMA1, KIF13A, KIF23, C8orf33, TFRC, COL8A2, LRIT3, CHST6, NIP7, GHR, CLCA2, WDR75, BMP7, HCAR2, GJA1, SLC35B4, COL4A2, URB2, SLC43A3, SLC4A3, INSYN2B, THBS2, RBBP8, INSYN1, PALLD, ROBO2, PDZRN4, MAK16, FXN, FAM86B1, MYLK, ACAP1, RAET1G, DHX33, HSF2BP, CLIP2, USP31, DLC1, OAF, ITGA6, ACOT7, PPM1F, DHX37, MAPKBP1, PUM3, TPM2, ALKBH8, PRNP, NAA15, NOS1, ISL2, EBNA1BP2, EMP3, CNTNAP3, NPW, KRT5, SRM, THOC3, PUS7, FGF14, ATIC, CPA4, PNMA3, FHL3, MPV17L, G0S2, PCDH7, MCC, MCM2, GNAI1, PPAT, PUS1, TMIE, SLC16A12, B4GALNT4, WDR4, KIF17, ARL4A, WDR5, PDGFB, PLCH2, PRR22, CERCAM, SACK1B, UTP4, STARD9, TRAF1, GART, TANGO6, SEMA3A, CD101, FZD10, CDKL1, LCAT, EDN3, SHISAL1, IL36R, PSG9, CDCA4, DOHH, LAMB1, CHRNA5, PTPRZ1, TMPRSS11A, CEL, IL36G, SLC25A43, OVCH2, RASL10B, RP1L1, HBEGF, CNTFR, RANBP1, NOM1, AFAP1L2, SPINK5, NOB1, PRKAR1B, TTL, AP3B2, STAB1, SLC39A14, SUV39H2, UBE2QL1, PINX1, SH3TC1, KRT14, STAMBPL1, GTPBP4, NCF2, AEBP1, PTPRO, NEDD1, HRH2, KCNJ1, GCSH, PDLIM2, MTAP, NKPD1, SYNE1, FLNC, FMNL3, ATF7IP2, DKC1, NR2C2AP, SGK1, LTBP4, RASIP1, TMA16, MEST, ADAMTSL5, NDE1, FMNL2, CARD10, CLMB, PCP4L1, CCDC178, SLC26A7, C1orf216, CYP27B1, STK32C, RASSF10, MCOLN3, MMP9, LURAP1, HPDL, ADAMTS15, C1QBP, EPHA3, MCM6, IGFBP2, NCALD, TTC27, NT5DC3, FLRT3, ZFPM2, IRAK1BP1, CCR7, NAALADL1, SAMD5, ECE2, CD164L2, CILP2, PAICS, POLR1E, OXCT2, MRPL4, SLC25A32, NOL6, TOMM40, LTBP2, MAMDC2, SOX12, EEF1B2, OBSCN, RPP40, TGFB1, KREMEN2, RNF19B, ISM1, PHYHIP, CSPG4, BCL2L10, LAX1, SPRY2, FST, ARL10, TIMM8A, BMPER, PRKAB2, SOX7, MAT1A, CIBAR1, JAK3, CLVS2, UCN2, SLC7A5, EFEMP2, ITGA3, EPB41L3, FARSB, CDH18, OSBPL3, APOE, AMPD2, UTP14A, POSTN, KCNH4, NETO2, FAM53B, ADGRB1, PLXNA1, TMEM120B, CDCA7, ITGA9, PROCR, ITPRIPL1, THBD, HSPD1, CSTA, HAGHL, GABRA5, CFAP144, BARX2, KIFC3, EXT1, PHLDA1, KCNJ15, MMP12, ADAMTS5, RAB38, TRIM29, JAG1, SLC7A3, KLRG2, IGFBP6, CLDN1, PRR18, KCTD12, TAF7L, ZC3HAV1L, DST, PNMA8A, LYAR, COL4A6, GSDME, ITIH5, CYYR1, REP15, STPG3, PCSK5, RRP9, TCF7L1, MACROD2, MRGPRF, RASL12, B4GALNT2, MPP2, METTL1, TAGLN, IL1RAP, NTF4, PFKM, GRIP2, SPINK2, WDR49, MIX23, NDRG4, WTIP, NLGN4Y, HSPA4L, LMNB2, SCFD2, CFAP251, GAR1, CORO1C, POLD2, ENG, SLIT3, RNASE7, DCBLD2, EVX2, TSHZ3, PLCZ1, PKP2, F12, GPR27, UPP1, MSN, BLMH, GPR176, TNC, KAT2A, GLS, TREH, GARIN5B, TUB, MYO1A, ETS1, PES1, RRS1, DISP3, ARL9, NID1, SPAG17, KRTDAP, IFNE, NKD2, PRDM5, KCTD8, DGKG, MFNG, CCDC102B, CLMP, ERCC1, TRAP1, LGALS1, TMEM40, CYGB, NSG1, EREG, ZC3H8, CREB5, GADD45A, SNRPD1, KRT222, SYDE1, ARL4C, CD200, PDZD2, CR2, FAS, HRAS, PRR5L, RADX, OLR1, KATNB1, SYT10, PTPN14, FXYD2, LYRM7, SPHK1, WASF3, HOMER3, FAT2, SLC16A2, COL7A1, WNT10B, SSH1, PWWP3B, MYBBP1A
